Gene lists read by software from the paper's tables and supplementary files (Rummagene). Names were converted to human gene symbols, whatever the organism studied; row order is not kept.

Genes (7): CEACAM6, DDIT4, GAPDH, MT1B, MT2A, PHGR1, TAGLN
Column: foods-14-03864.nxml-Table_1-Gene_Name

Genes (6): ABCG2, CEACAM6, CYP1A1, MT1H, MT2A, NGFR
Column: foods-14-03864.nxml-Table_3-Gene

Genes (6): ACSS1, DEGS2, MMP9, NPR2, PHGR1, TAC4
Column: foods-14-03864.nxml-Table_4-Gene

Genes (11): ATP6V1B1, CRCT1, DDIT4, GABARAP, MT1B, MT1H, MT1X, PMPCA, RASL10B, SLC38A2, TAGLN
Column: foods-14-03864.nxml-Table_5-Gene

Paper: PMC12651793
